Source: Rummagene, which extracts columns of genes from supplementary tables. Genes are given as human symbols even where the study used another organism, and not in the table's order.

Genes (1216): AADACL3, AASS, ABAT, ABCA1, ABCA5, ABCC5, ABCD4, ABCG2, ABHD1, ABHD10, ABHD12, ABHD5, ABR, ABTB1, ACAD8, ACAD9, ACADSB, ACAT1, ACE2, ACER3, ACKR4, ACO1, ACOT2, ACOT7, ACOX2, ACSBG1, ACSF2, ACSL1, ACSL3, ACSM1, ACSS2, ACSS3, ACVR2A, ACVR2B, ACYP2, ADAM15, ADAMTS19, ADAMTSL4, ADAT2, ADCY2, ADD3, ADGB, ADGRA3, ADGRD1, ADGRG1, ADGRG6, ADGRL1, ADH6, ADHFE1, ADIG, ADIPOR2, ADIRF, ADORA1, ADSS1, AFF1, AGMO, AGTR1, AIFM2, AK4, AKAP12, AKAP13, AKAP7, AKAP8L, AKR1C3, ALCAM, ALDH1A1, ALDH1L2, ALDH2, ALDH3A2, ALDH5A1, ALMS1, ALOXE3, AMACR, AMIGO2, AMN1, AMOT, ANAPC2, ANGPT4, ANGPTL1, ANGPTL4, ANGPTL5, ANK3, ANKH, ANKS1A, ANO10, ANO3, ANP32A, ANXA9, AOX1, AP1AR, APLP1, APOA1, APOD, APOE, AQP9, ARHGAP24, ARHGAP32, ARHGAP6, ARHGEF28, ARMC12, ARRDC2, ARRDC3, ARSB, ARSK, ARSL, AS3MT, ASAH1, ASAP1, ASB11, ASH1L, ASPH, ATG10, ATG13, ATG14, ATOSA, ATP11C, ATP13A4, ATP13A5, ATP1A2, ATP6V1B1, ATP6V1C2, AXDND1, B3GALT2, B3GALT4, B4GALT6, BAMBI, BAZ2B, BBOX1, BCAT2, BCHE, BCKDHB, BCL6, BCL7A, BCO2, BEGAIN, BEND5, BEX2, BHLHE41, BMAL1, BMP2, BMP4, BNIP3L, BOC, BSCL2, BTBD3, BTBD8, BTC, C1QTNF7, C2CD2, C4A, CA5B, CACNA1D, CALB1, CALCB, CALCOCO1, CALCOCO2, CALHM4, CAMTA1, CAPN5, CARD14, CASD1, CAT, CATSPERG, CAV1, CAVIN4, CBLN2, CBS, CCDC107, CCDC146, CCDC190, CCDC191, CCDC30, CCDC57, CCDC66, CCDC77, CCDC78, CCDC85A, CCDC92, CCL14, CCL26, CCN5, CCND3, CCSER1, CD300LG, CD36, CD52, CD55, CDCA7L, CDH4, CDHR2, CDK18, CDK3, CDKAL1, CDKL2, CDKL5, CEACAM1, CELF4, CENATAC, CEP112, CEP126, CEP128, CERS2, CERS4, CERS5, CES3, CES4A, CFAP36, CFAP69, CFH, CGN, CGNL1, CHD1L, CHD6, CHODL, CHPT1, CHRDL1, CHRNE, CHST1, CIART, CIDEA, CIRSR, CITED2, CKM, CLDN1, CLDN10, CLDN3, CLDN8, CLEC16A, CLIP4, CLMN, CLMP, CLPX, CLSTN3, CLYBL, CNN1, CNTFR, COCH, COL6A2, COQ8A, COX4I2, CPA4, CPE, CPEB1, CPEB3, CPED1, CPM, CPQ, CPVL, CPZ, CR2, CRACD, CREB5, CREBRF, CREG1, CRISPLD1, CRNN, CROT, CRPPA, CRTAC1, CRYAB, CSDC2, CSNK2A2, CSPP1, CST6, CTSF, CTTNBP2, CXCL12, CYB561D1, CYB5R3, CYFIP2, CYP11A1, CYP17A1, CYP1A1, CYP27C1, CYP2B6, CYP2U1, CYP39A1, CYP8B1, CYSRT1, D2HGDH, DACH1, DAPL1, DAPP1, DBP, DCP1B, DDAH2, DDHD1, DDRGK1, DECR1, DEPP1, DES, DGAT2L6, DHRS12, DHRS3, DHRS7B, DIPK1B, DIPK2A, DIRAS3, DKK2, DLK2, DLX5, DLX6, DMAC2L, DMTF1, DNAI7, DNAJA4, DNAJC12, DNAJC6, DNASE1L2, DNM1, DOCK8, DOP1B, DPY19L4, DRC1, DSG2, DST, DTWD1, DTX2, DUSP28, DYNC1I1, DYNC2I1, DYNLRB2, EBF2, ECH1, ECHDC1, ECHDC2, ECHS1, ECI2, EDN1, EEPD1, EFCAB7, EFEMP1, EFHC1, EFHD1, EFNA3, EFNA5, EGLN3, EHHADH, ELAC1, ELF5, ELMOD3, ELOVL3, ELOVL4, ELOVL7, EMB, EMC9, ENGASE, ENKD1, ENPP1, ENPP3, ENPP4, ENTREP1, EPB41L3, EPB41L4B, EPC1, EPCAM, EPHB1, EPHX1, EPHX2, EPHX3, EPPK1, EPS15L1, EPS8L3, ERBB2, ERGIC3, ERMARD, ETFRF1, ETNPPL, ETV5, EVC2, EXPH5, EYA1, EZH1, F3, FA2H, FAABTP, FAAH, FABP9, FADS6, FAH, FAIM, FAM13A, FAM167A, FAM180B, FAM181B, FAM222A, FAM229B, FAM234A, FAM234B, FAR2, FASN, FAT4, FBP1, FBP2, FBXL20, FBXL3, FBXO2, FBXO25, FBXO44, FCGRT, FCHO1, FDX1, FEZ1, FGF10, FGF13, FGF18, FGF21, FGF22, FGFBP1, FGFR1, FGL1, FHL1, FHOD3, FITM1, FITM2, FIZ1, FKBP15, FKBP5, FLT3LG, FMO2, FMO3, FMO5, FOXO4, FRMD3, FRY, FST, FXYD1, FYB2, FYCO1, GABARAPL1, GABBR1, GABRP, GAL3ST1, GALNT15, GAN, GAS6, GATA3, GATM, GCDH, GCNT4, GDAP1, GDPD3, GFRA1, GGACT, GHR, GIGYF1, GINM1, GIPC2, GJB1, GJB3, GJB4, GLT8D2, GLUL, GLYATL2, GNAL, GNG4, GPAM, GPC4, GPD1, GPD1L, GPLD1, GPNMB, GPR155, GPR173, GPR37, GPRC5D, GPRIN2, GRB14, GRB7, GRIA3, GSN, GSPT2, GSTT1, GSTT2, GSTZ1, GUCY1A1, HACD2, HACD3, HACL1, HADH, HAL, HAUS5, HDAC10, HDAC11, HECTD4, HEPHL1, HERC1, HERC2, HES2, HEY1, HIVEP1, HLF, HNMT, HOXA4, HOXA5, HOXA9, HOXC8, HOXD11, HSD17B12, HSD17B13, HSD3B1, HSPB6, HSPBAP1, ICE2, ID2, ID4, IDE, IDNK, IFT52, IFT74, IFT81, IGFBP1, IGIP, IKZF2, IL1R2, IL20RA, IL20RB, IL34, IL37, IL38, INHBB, IP6K2, IQANK1, IQCE, IQCK, IQGAP2, IQSEC1, IRAK2, IRX4, IRX6, ISLR, ISM1, ISOC1, ITGA10, ITGA7, ITGB3BP, ITGB7, ITGBL1, ITIH5, ITPKB, ITPR1, ITPR2, ITPRID2, IZUMO4, JADE2, JAG2, JMY, JPH1, JPH4, KANK2, KANK4, KANSL1L, KAT8, KCNK5, KCNMB1, KCNMB4, KCTD4, KCTD6, KDM7A, KDSR, KERA, KHK, KIF21A, KIT, KLF11, KLF15, KLHDC3, KLHL17, KLHL22, KLHL24, KLHL26, KLHL29, KMT2C, KMT5B, KRT15, KRT18, KRT19, KRT23, KRT25, KRT26, KRT27, KRT28, KRT31, KRT32, KRT33A, KRT34, KRT35, KRT40, KRT7, KRT72, KRT73, KRT74, KRT75, KRT79, KRT8, KRT81, KRT82, KRT84, KRT85, KRT86, KRTAP1-1, KRTAP10-8, KRTAP11-1, KRTAP12-2, KRTAP13-1, KRTAP3-1, KRTAP3-3, KRTAP4-7, KRTAP9-1, LAMA2, LAMB2, LAPTM4B, LARGE2, LARP6, LCN2, LDAH, LDOC1, LFNG, LGALS3, LGALS4, LGI1, LGR4, LHFPL5, LHX2, LIFR, LIN7B, LIPK, LIPM, LIX1, LMBRD2, LMOD1, LNX1, LONRF1, LONRF3, LPAR2, LPIN2, LRATD2, LRIG3, LRP5, LRRC17, LRRN2, LRRN4CL, LTBP4, LTC4S, LTF, LVRN, LY6E, LY6G6D, LY75, LYSMD2, LYST, MAB21L4, MACROH2A2, MAGIX, MAOB, MAP1B, MAP1LC3A, MAP3K13, MAP6D1, MAPRE3, MAT1A, MATN2, MBOAT2, MBOAT7, MBP, MCCC1, MCEE, MCF2L, MCFD2, MCRIP2, MCTP1, MEOX2, METTL27, MFAP4, MGAT4A, MGLL, MGST1, MGST2, MIA, MIMS2, MINDY1, MITF, MKS1, MLF1, MLLT3, MLPH, MLXIP, MLYCD, MMP16, MMP7, MMUT, MNT, MOB3B, MOGAT2, MOGAT3, MORN4, MOSPD1, MOSPD2, MOXD1, MPIG6B, MPZ, MRTFB, MSRA, MSS51, MST1, MT4, MTOR, MTUS1, MTUS2, MUC15, MUCL1, MUSTN1, MYB, MYCL, MYCN, MYH11, MYOC, MYOM1, MYOZ1, MYSM1, MYZAP, N4BP2L1, N4BP3, NAA16, NAALADL2, NAB2, NAMPT, NAP1L5, NDRG4, NECAB3, NEUROD2, NFATC1, NFE2L3, NFIA, NFIB, NFIX, NGEF, NGFR, NIBAN1, NKAPL, NME4, NOD2, NOP53, NOS1AP, NOVA1, NOXA1, NPNT, NPR1, NPR3, NPTXR, NPY1R, NPY5R, NR1D1, NR3C1, NRGN, NTRK2, NTRK3, NUDT12, NUDT6, NUPR1, NUPR2, NXPE3, OCLN, ODAD4, ORMDL3, OSBPL1A, OSGIN2, OSR1, OSR2, OTOR, OTX1, OXR1, P4HTM, PACSIN1, PADI3, PAIP2B, PAK3, PALD1, PALM, PAQR3, PARD3B, PATZ1, PCBD1, PCCA, PCCB, PCK2, PCNX1, PCNX4, PCOLCE2, PCSK4, PDCD7, PDE1A, PDE4DIP, PDE9A, PDGFRL, PDK2, PDK3, PDK4, PDLIM2, PDLIM3, PDZD2, PDZK1, PDZRN3, PEG3, PENK, PER1, PEX10, PEX16, PEX26, PEX3, PGAP4, PGM5, PGRMC2, PHACTR1, PHGR1, PHLDB1, PHTF1, PHYHD1, PHYHIP, PHYKPL, PI16, PIERCE2, PIGP, PIGR, PIGS, PIGV, PIGZ, PIK3C2G, PIK3IP1, PIK3R1, PIR, PKIB, PLA2G4B, PLA2G6, PLA2G7, PLA2R1, PLAC9, PLBD1, PLCB4, PLCE1, PLEKHA6, PLEKHA7, PLEKHF1, PLEKHH2, PLIN2, PLN, PLP1, PLPP4, PLPP6, PLSCR4, PLXDC2, PMM1, PNLDC1, PNPLA2, POF1B, POLG2, POLR3GL, PON3, POPDC3, POR, POSTN, PPARG, PPM1K, PPP1R1B, PPP1R36, PPT2, PRDM8, PRG4, PRKCE, PRLR, PROCA1, PRODH, PRPF40B, PRR15, PRR15L, PRRG2, PRSS8, PSAPL1, PSPH, PTCH1, PTDSS1, PTER, PTGDS, PTGER4, PTGES, PTGIS, PTGS1, PTN, PTPRD, PTPRU, PXMP4, PYGB, RAB11FIP1, RAB15, RAB30, RABEP2, RADIL, RALGPS1, RAMP1, RASD1, RASEF, RASGEF1B, RASL11A, RASSF9, RBL2, RBM24, RBM47, RBPMS2, RDH16, REEP5, RETREG1, RETREG2, REV3L, RFTN2, RHBDD2, RHBG, RHPN2, RIC3, RMDN3, RNASE4, RNF128, RNF150, RNF157, RNF34, RNF43, ROBO2, ROGDI, RORA, RORC, RPS6KA5, RRAD, RRAGB, RRAGD, RSPO1, RTN3, RUFY1, RUNDC3B, RUSC2, RXRA, RXRG, RYR2, S100A13, S100A3, SACK1D, SALL2, SARAF, SARDH, SASH1, SATB1, SCAPER, SCARB1, SCGB2A2, SCN4B, SCRN3, SCUBE2, SDR16C5, SEC14L4, SEC14L6, SECISBP2L, SELENOP, SEMA6A, SERPINA1, SERPINB10, SERPINB7, SESN1, SETBP1, SETMAR, SFMBT1, SFMBT2, SGK2, SGPL1, SGPP1, SH2D4A, SH3BGR, SH3RF3, SHISA2, SHPK, SHROOM1, SIRT3, SLC10A5, SLC12A7, SLC15A1, SLC16A11, SLC16A14, SLC19A3, SLC22A17, SLC22A31, SLC22A5, SLC25A20, SLC25A22, SLC25A33, SLC25A34, SLC26A7, SLC27A4, SLC29A1, SLC2A4, SLC30A3, SLC34A2, SLC35D3, SLC35F3, SLC37A2, SLC37A4, SLC39A2, SLC39A6, SLC40A1, SLC46A1, SLC6A1, SLC6A15, SLC6A20, SLC6A4, SLC7A8, SLC9A2, SLC9A9, SLCO2B1, SLCO3A1, SLF1, SMARCA2, SMARCD3, SMIM19, SMIM5, SMPD1, SMPDL3A, SNAPC4, SNX25, SNX29, SOAT1, SOD3, SORBS1, SORBS2, SORBS3, SORL1, SOX5, SP140L, SPART, SPATA7, SPEF2, SPICE1, SPINK6, SPINT2, SPOCK2, SPP1, SPR, SPRY1, SPRY2, SPSB2, SPSB3, SRCIN1, SREBF1, SRGAP3, SRM, SSPN, ST3GAL5, ST3GAL6, ST7L, ST8SIA1, STARD5, STAT5A, STK36, STOX2, STS, STX19, SULT1C4, SULT4A1, SUN2, SUSD2, SYBU, SYNE2, SYNE3, SYNM, SYT1, SYT4, TAF1A, TANC1, TARS3, TATDN1, TAX1BP1, TCAIM, TCAP, TCEA2, TCF12, TCHHL1, TCP11L2, TCTA, TCTN2, TDO2, TELO2, TENM4, TET1, TEX264, TFAP2B, TGFBR3, TGM5, THEM5, THNSL2, THRA, THRSP, THYN1, TIMP3, TIMP4, TIPE1, TJP3, TLCD1, TLCD5, TLE2, TLN2, TLR5, TM7SF3, TMBIM6, TMEM102, TMEM107, TMEM109, TMEM117, TMEM140, TMEM164, TMEM205, TMEM220, TMEM229B, TMEM268, TMEM42, TMEM43, TMEM45A, TMOD2, TMT1A, TNS1, TPD52L1, TPP2, TPPP, TRABD, TRIM2, TRIM36, TRIM65, TSACC, TSC22D3, TSGA10, TSHZ1, TSPYL4, TTC17, TTC38, TTC39B, TTC7A, TTLL10, TUBA8, TUFT1, TWNK, TXNIP, TYRO3, UBE2L6, UBXN6, UCHL1, UGT1A1, ULK1, UNC13D, UNC5B, UNC93B1, UPK3B, URAD, URGCP, USP2, USP53, UST, UTRN, UVRAG, VAMP2, VEGFD, VIPR1, VIPR2, VPS13D, VPS25, VPS26C, VRK3, VSIG8, VTCN1, WASF3, WBP1, WFDC2, WIF1, XG, XPC, YPEL1, ZAR1L, ZBTB16, ZBTB4, ZC3H6, ZDHHC1, ZDHHC9, ZEB2, ZFP36L2, ZKSCAN8, ZMIZ2, ZMYM4, ZNF140, ZNF202, ZNF22, ZNF263, ZNF283, ZNF32, ZNF362, ZNF395, ZNF420, ZNF438, ZNF48, ZNF548, ZNF555, ZNF576, ZNF608, ZNF609, ZNF613, ZNF618, ZNF652, ZNF667, ZNF70, ZNF771, ZNF8, ZNF853, ZRANB1, ZSCAN26
Column: 41598_2022_17111_MOESM1_ESM.xlsx-DOWN_M2-symbol
Caption: that good quality libraries with an average size of 7.7 million reads (S2 = **1**)  Supplementary Information 1

Genes (844): A2ML1, ABO, ABRACL, ABTB3, ACAT2, ACOT8, ACTB, ACTG1, ACTN1, ACTR3, ADAM8, ADAMTS2, ADAMTS4, ADAMTSL2, ADORA2A, AGPAT1, AHCYL2, AIMP2, AK1, AK2, AKR1B1, ALG14, ALG3, ALPL, ANKRD22, ANKRD9, ANLN, ANXA1, ANXA3, ANXA7, APLNR, APRT, AQP5, ARAF, AREG, ARF3, ARG1, ARG2, ARHGAP4, ARID3A, ARL8B, ARPC4, ARPC5L, ARPP19, ARRB1, ASF1B, ASMTL, ASRGL1, ASS1, ATOX1, ATP6V0E1, ATP6V1B2, ATXN10, AURKA, AURKB, AVEN, AVIL, B3GALNT2, B3GNT5, B3GNT8, B4GALT5, BACE2, BAG3, BAIAP2L1, BAK1, BASP1, BCAM, BCL2A1, BCL2L11, BCL3, BDKRB2, BHLHE40, BIN1, BIRC5, BLOC1S2, BMP7, BNC1, BPNT2, BRINP1, BRMS1, BUB1, BUB1B, C1GALT1, C1QTNF6, C2CD2L, C6orf132, CA2, CACNG4, CALM1, CALM2, CALM3, CAMK2A, CAP1, CAPG, CAPN1, CAPRIN2, CARHSP1, CASP14, CASP3, CASP4, CCAR2, CCDC141, CCDC167, CCDC85C, CCL11, CCL20, CCL21, CCL8, CCNA2, CCNB1, CCNB2, CCND2, CCR1, CD24, CD40, CD47, CD69, CDA, CDC34, CDC42EP3, CDCA2, CDCA3, CDCP1, CDH3, CDK1, CDK17, CDV3, CEMIP2, CENPA, CENPE, CENPK, CENPN, CENPP, CENPW, CEP19, CEP55, CEP78, CFL1, CHI3L1, CHI3L2, CHRNA3, CISD2, CITED4, CKAP2L, CKAP4, CKB, CKMT1A, CKS2, CLCA2, CLCF1, CMAS, CNFN, CNN2, CNN3, COL27A1, COMP, COMTD1, CORO1A, CORO2A, COTL1, COXFA4L2, CPEB2, CPXM2, CRABP1, CRYL1, CSE1L, CSF3R, CSRP2, CSTB, CTBP2, CTH, CTHRC1, CTPS1, CTSA, CWH43, CXCL2, CXCL3, CXCL8, CYB5B, CYCS, CYP27B1, CYP3A4, CYP51A1, DACT2, DAPK1, DBF4B, DCBLD1, DCBLD2, DCTPP1, DDX39A, DEGS2, DENND2C, DFFA, DHX32, DIAPH3, DLGAP5, DNAJB1, DNAJB11, DNAJB6, DNAJC15, DNASE1L1, DSC2, DSC3, DSEL, DSG1, DSG3, DUS3L, DUSP2, DYNLL1, DYRK3, EAF1, ECT2, EFL1, EHBP1L1, EHD1, EIF1AX, EIF2AK2, EIF2S1, EIF4E, EIF4G2, EIF5A, EIF6, ELF3, ELL2, ELOVL5, EMG1, EN1, ENAH, ENDOD1, ENO1, EPHA2, EPHB3, EPS8L2, EPSTI1, EREG, ERICH1, ERO1A, ESM1, ETF1, ETHE1, ETS1, ETV2, ETV3, EXTL3, EZH2, FABP3, FABP4, FAM110A, FAM111B, FAM162A, FAM20B, FAM32A, FAM81A, FAM89A, FANCD2, FBLIM1, FBXO45, FCER1A, FDFT1, FDPS, FHL3, FKBP10, FLT4, FLVCR2, FLYWCH2, FMNL2, FNDC1, FOS, FOSL1, FOXF1, FOXM1, FPGS, FSCN1, G3BP1, GABPA, GABRA1, GABRB3, GAL, GAPDH, GARS1, GBE1, GCH1, GFRA2, GGCT, GJA1, GJB2, GJB6, GK, GLO1, GLTP, GNA12, GNA15, GNAI1, GNAI3, GNG12, GNG5, GOLT1B, GOT2, GPC1, GPCPD1, GPR15LG, GPR171, GPR65, GPR68, GPRC5A, GPSM2, GPT2, GPX1, GPX7, GRB2, GRHL3, GRN, GSPT1, GSTA1, GSTP1, GUSB, GYG1, GYS1, H2AZ1, HABP4, HAS3, HBEGF, HCK, HDAC1, HEBP2, HELLS, HERC3, HIF1A, HIKESHI, HK2, HM13, HMGCR, HMGCS1, HMOX1, HMOX2, HPRT1, HS3ST1, HSD17B2, HSPA4L, HSPA5, HSPA8, HSPB8, HSPH1, HYCC1, IDH3A, IDI1, IER3, IFI27, IFNAR1, IFNLR1, IGFBP2, IGFBP4, IGSF3, IL17F, IL18, IL1A, IL1B, IL1RN, IL33, IL36A, IL36G, ILDR2, IMPDH1, INHBA, INPP1, IRAK1, IRF4, IRF7, ISG15, ISG20, ITGA1, ITGB6, IVL, IVNS1ABP, JPT1, JUNB, JUP, KBTBD2, KCTD1, KIF11, KIF20A, KIF22, KIFC1, KLC1, KLC3, KLF5, KLHL18, KLHL40, KLK10, KLK13, KPNA2, KRT14, KRT17, KRT5, KRT6A, KRT6B, LAD1, LDHA, LDLR, LIMA1, LIMS1, LLGL1, LMNA, LMTK3, LNX2, LOXL2, LPCAT1, LPO, LRP12, LRRC3B, LRRC59, LRRC8A, LSM12, LXN, LYN, LYPD3, LYPLA1, LYZL1, MANF, MAP2, MAP4K4, MAP7D1, MAPK13, MAPK14, MAPK6, MAPKAPK3, MAPRE1, MARCKS, MARCKSL1, MARK4, MASP1, MCM10, MCM4, MCM5, MCUB, MDFI, ME3, MELK, METRNL, MICALL1, MID1, MIF, MIS18BP1, MIX23, MKRN1, MLLT11, MMP1, MMP12, MMP28, MMP3, MMP9, MND1, MOB1A, MOCOS, MOV10, MPZL2, MRC2, MRPL55, MRPS12, MRPS17, MRPS25, MSMO1, MSN, MST1R, MTFR2, MTHFD1L, MVD, MVK, MVP, MXD1, MYBL2, MYH9, MYL6, MYL6B, MYO1B, MYO5A, MZB1, NAA15, NCAPH, NCBP2, NDRG1, NECTIN1, NFKBIZ, NHERF1, NME1, NME2, NMU, NOCT, NOL6, NOLC1, NOP56, NQO2, NREP, NSD2, NSDHL, NT5C2, NT5DC2, NTMT1, NUCB2, NUDT21, NUDT22, NUDT5, NUF2, NUP50, NUP93, NXT1, ODC1, OOEP, OPTN, ORAI2, OSTN, OTUB1, OTUB2, OTULIN, OVOL2, P2RX5, P2RY2, P3H4, P4HB, PACS1, PAX3, PBK, PBX3, PCLAF, PCSK1N, PDLIM5, PERP, PEX11A, PFKP, PFN1, PGAM1, PGF, PGK1, PGM3, PGP, PHLDA1, PHLDA2, PI3, PIAS2, PINX1, PITX1, PKD2L1, PKM, PKP1, PKP4, PLA2G4A, PLAU, PLAUR, PLCD1, PLD1, PLEK, PLEKHA4, PLIN3, PLK1, PLK2, PLPP2, PLS3, PLSCR3, PLVAP, PMVK, POLD1, POLR1D, POLR3G, POLRMT, PPA1, PPARD, PPIC, PPIF, PPIL1, PPP1R2, PPP2R1B, PPP2R2B, PPP2R5A, PRC1, PRDX5, PRKAG2, PRKAR1A, PRKCD, PRKRA, PRMT3, PRSS12, PRSS23, PRSS27, PRUNE1, PRXL2A, PSAT1, PSMG2, PSORS1C2, PSTPIP2, PTGFRN, PTGS2, PTHLH, PTTG1, PVR, PXK, RAB10, RAB20, RAB7A, RACGAP1, RALGPS2, RAN, RAP1GDS1, RAP2B, RARRES1, RASSF5, RBKS, RCOR1, REXO2, RGS4, RHBDL2, RHCG, RHOA, RHOC, RHOD, RHOQ, RND1, RND3, RNF122, RNF19B, RNF38, RNH1, RPL22L1, RPS6KA4, RRAS2, RRM2, RTN2, RTN4RL2, RUBCNL, RUVBL1, S100A11, S100A12, S100A14, S100A16, S100A2, S100A8, S100A9, SACK1B, SACK1G, SAMD9, SAMHD1, SAP30, SAPCD2, SAR1A, SAR1B, SARS1, SAT1, SCD, SCLY, SCN1B, SCNN1B, SCNN1D, SDC4, SDF2L1, SEC23A, SEC23B, SELE, SELL, SEPHS1, SEPTIN10, SEPTIN8, SERF1A, SERP1, SERPINB1, SERPINB13, SERPINB2, SERPINB4, SERPINB5, SERPINB8, SEZ6, SFN, SFRP2, SGK1, SH2D2A, SHB, SHISA5, SIPA1L2, SIX2, SKA1, SKA3, SLA, SLC16A1, SLC17A7, SLC1A4, SLC25A25, SLC28A3, SLC2A1, SLC30A1, SLC35C1, SLC35D2, SLC35F6, SLC35G2, SLC43A3, SLC44A3, SLC4A9, SLC52A3, SLC5A1, SLC66A2, SLC6A14, SLC6A6, SLC6A8, SLC7A5, SLCO4A1, SLURP1, SMAGP, SMIM8, SMN2, SMOX, SMTNL2, SMYD2, SNAP29, SNX10, SOD2, SORD, SPC24, SPC25, SPDL1, SPRYD7, SPTLC2, SQLE, SQOR, SRGAP1, SRI, SRSF3, STAC, STAP2, STARD10, STEAP1, STIL, STK38L, STMN4, STRA6, STRN, STX3, SUCO, SULT2B1, SURF6, SYNGR3, SYT5, TAF13, TAGLN2, TAX1BP3, TBC1D2, TBC1D30, TBC1D7, TCAF2, TCN1, TENM2, TENT5B, TFRC, TGM1, TGM3, THBS4, THSD1, TIMM22, TIMM8B, TK1, TLR2, TM4SF1, TM4SF18, TM4SF5, TMED7, TMEM125, TMEM126A, TMEM14A, TMEM171, TMEM190, TMEM40, TMEM45B, TMEM54, TMEM79, TMOD3, TMPRSS4, TMSB10, TMX3, TNF, TNFAIP1, TNFAIP3, TNFRSF10D, TNFRSF12A, TNNC1, TOR1AIP2, TPGS2, TPI1, TPM3, TPM4, TPMT, TRAF3IP2, TRAF5, TRAPPC2, TRPV3, TSC22D1, TSC22D2, TSLIG3A, TSSK3, TTR, TTYH2, TUBA1A, TUBA1B, TUBA1C, TUBB, TUBB2A, TUBB3, TUBG1, TWF2, TXN, TXNDC17, UBAP1, UBE2D3, UBE2G2, UBE2M, UBE2N, UBE2S, UBE2V2, UBFD1, UCHL3, UGDH, UGP2, UPP1, URB2, USP18, VLDLR, VNN2, VPREB3, VSIR, VSNL1, VXN, WDR47, WDR77, WFDC5, WNT10A, WNT5B, WWTR1, YKT6, YME1L1, YWHAQ, YWHAZ, ZC3H12A, ZDHHC13, ZDHHC21, ZNF207, ZNF296, ZNF668, ZNF706, ZYG11B
Column: 41598_2022_17111_MOESM1_ESM.xlsx-UP_M3-symbol
Caption: that good quality libraries with an average size of 7.7 million reads (S2 = **1**)  Supplementary Information 1

Genes (1038): AADACL3, AASS, ABCA1, ABCA5, ABCA6, ABCC5, ABCG2, ABHD1, ABHD12, ABHD5, ABR, ABTB1, ACAD8, ACAD9, ACAT1, ACE2, ACER3, ACKR1, ACKR4, ACO1, ACOT2, ACOT7, ACOX2, ACSBG1, ACSL1, ACSL3, ACSM1, ACSS1, ACSS2, ACSS3, ACTG2, ACVR2A, ACVR2B, ACY1, ACYP2, ADAMTS19, ADAMTSL4, ADCY2, ADD3, ADGB, ADGRA3, ADGRD1, ADGRG1, ADGRG6, ADGRL1, ADH6, ADHFE1, ADIG, ADIRF, ADORA1, ADSS1, AFF1, AGMO, AGTR1, AK4, AKAP12, AKAP7, AKAP8L, AKR1C3, ALAD, ALCAM, ALDH1A1, ALDH1L2, ALDH2, ALDH3A2, ALMS1, AMACR, AMIGO2, AMOT, ANGPT2, ANGPT4, ANGPTL1, ANGPTL5, ANK3, ANKH, ANKRD27, ANO3, ANXA9, AOX1, APLF, APOA1, APOD, APOE, ARHGAP10, ARHGAP6, ARHGEF25, ARHGEF28, ARMC12, ARRDC3, ARSB, ARSK, AS3MT, ASAH1, ASB11, ASH1L, ASPH, ATF3, ATG13, ATG14, ATP11C, ATP13A4, ATP13A5, ATP1A2, ATP6V1B1, AXDND1, B3GALT2, B3GALT4, B4GALT6, BAMBI, BBOX1, BCAT2, BCL6, BCL7A, BCL9L, BEND5, BEX2, BHLHE41, BMAL1, BMP4, BMX, BOC, BRD3, BTC, C1QTNF7, C2CD2, C4A, C4BPA, CA4, CA5B, CALB1, CALCB, CALCOCO2, CALHM4, CAMTA1, CAPN5, CAT, CATSPERG, CAV1, CAVIN4, CBLN2, CBX6, CBY1, CCDC191, CCDC30, CCDC57, CCDC77, CCDC9B, CCL26, CCN5, CCND3, CCNQ, CCSER1, CD109, CD19, CD200, CD300LG, CD36, CD55, CDCA7L, CDK18, CDK3, CDKL2, CDKL5, CDR2, CEACAM1, CEP112, CEP126, CEP128, CEP85L, CERS2, CERS4, CERS5, CES3, CES4A, CFH, CGN, CGNL1, CHD1L, CHD6, CHODL, CHPT1, CHRDL1, CHRNE, CHST1, CIART, CIDEA, CIRSR, CITED2, CKM, CLDN1, CLDN10, CLDN3, CLDN5, CLDN8, CLMN, CLMP, CLSTN3, CLU, CMYA5, CNN1, CNTFR, COCH, COL6A2, COQ8A, COX15, CPA4, CPE, CPEB1, CPEB3, CPED1, CPM, CPNE8, CPVL, CR2, CRACD, CRAT, CREB5, CREBRF, CREG1, CRIM1, CRISPLD1, CRNN, CROT, CRTAC1, CSNK2A2, CSPG4, CSPP1, CST6, CTPS2, CTTNBP2, CXCL12, CYB5R3, CYFIP2, CYP11A1, CYP17A1, CYP26B1, CYP27A1, CYP27C1, CYP2B6, CYP8B1, DAPL1, DAPP1, DBP, DDAH2, DDHD1, DECR1, DEPP1, DES, DGAT2L6, DHRS12, DHRS3, DIPK1B, DIPK2A, DIRAS3, DLK2, DMAC2L, DNAI7, DNAJA4, DNAJC12, DNAJC6, DOP1B, DPYSL2, DSG2, DST, DYNC1I1, DYNC2I1, DYNLRB2, DYRK1B, DZIP1L, ECH1, ECHDC1, ECHS1, ECI2, EFCAB7, EFHD1, EFNA4, EFNA5, EGLN3, EHHADH, ELF5, ELOVL3, ELOVL7, EMB, EMC9, ENDOV, ENPP1, ENPP3, ENPP4, ENTREP1, EPB41L3, EPCAM, EPHB1, EPHX1, EPHX2, EPHX3, EPS8L3, ERCC5, ERMP1, ETNPPL, ETV5, EYA1, EZH1, F3, FA2H, FABP9, FAH, FAIM, FAM13A, FAM13C, FAM167A, FAM180B, FAM181B, FAM228B, FAM234A, FAM234B, FAR2, FASN, FAT4, FBP1, FBXO2, FBXO21, FBXO44, FCGRT, FCHO1, FCSK, FGF10, FGF13, FGF18, FGF2, FGF21, FGF22, FGFBP1, FGL1, FHL1, FHOD3, FIBIN, FITM1, FITM2, FKBP15, FKBP5, FLNC, FMO2, FMO3, FMO5, FRY, FST, FXYD1, FYB2, FZD4, GABARAPL1, GABRP, GAL3ST1, GALNT15, GAS6, GATA3, GATM, GCDH, GCNT1, GCNT4, GDAP1, GFRA1, GFRA3, GGACT, GHR, GIGYF1, GJB1, GJB3, GJB4, GK5, GLT8D2, GLUL, GLYATL2, GNAL, GNE, GNG4, GNPTAB, GOLGA7B, GPAM, GPC4, GPD1L, GPM6A, GPN3, GPNMB, GPR155, GPR173, GPR37, GPRC5D, GPRIN2, GRB14, GRB7, GRIA3, GSN, GSPT2, GSTT1, GSTT2, GUCY1A1, HACD2, HACD3, HACL1, HADH, HAL, HDAC11, HEATR5B, HEPHL1, HES2, HEY1, HIVEP1, HNMT, HOXA5, HOXA7, HOXC8, HSD17B11, HSD17B12, HSD17B13, HSD3B1, HSPB2, HSPB6, HSPB7, ICAM3, ICE2, ID4, IFT81, IGFBP1, IGIP, IKZF2, IL1R2, IL20RA, IL34, IL37, IL38, INHBB, INO80D, IP6K2, IQANK1, IQCE, IQCK, IQGAP2, IQSEC1, IRAK1BP1, IRAK2, IRX4, IRX6, ISLR, ISOC1, ITGA7, ITGB3, ITGB7, ITPKB, ITPR1, ITPR2, ITPRID2, IZUMO4, JADE2, JDP2, JPH1, JPH4, KANK2, KANK4, KAT8, KCNMB1, KCTD17, KCTD4, KCTD6, KDM7A, KDSR, KHK, KIF27, KIT, KLF11, KLF15, KLHDC3, KLHL22, KLHL24, KLHL26, KMT2A, KMT2C, KMT5B, KRT15, KRT18, KRT19, KRT25, KRT26, KRT27, KRT28, KRT31, KRT32, KRT33A, KRT34, KRT35, KRT40, KRT7, KRT72, KRT74, KRT75, KRT79, KRT8, KRT81, KRT82, KRT84, KRT85, KRT86, KRTAP1-1, KRTAP10-8, KRTAP11-1, KRTAP12-2, KRTAP13-1, KRTAP3-1, KRTAP3-3, KRTAP4-7, KRTAP9-1, LAMA2, LAMB2, LARGE2, LCAT, LCN2, LDAH, LDOC1, LENG8, LFNG, LGALS4, LGI1, LGI4, LGR4, LHFPL5, LHX2, LIFR, LIN7B, LIPK, LIPM, LIX1, LMAN2L, LMBRD2, LMOD1, LNPEP, LONRF1, LPAR2, LPIN2, LPP, LRATD2, LRBA, LRRC17, LRRN2, LRRN4CL, LTF, LVRN, LY6E, LY6G6D, LY75, LYSMD2, LYST, LZTS2, MAB21L4, MACROH2A2, MALT1, MAOA, MAP1B, MARVELD3, MAT1A, MBOAT2, MBOAT7, MBP, MCCC1, MCEE, MCF2L, MCFD2, MCRIP2, MCTP1, MEDAG, MEOX2, MERTK, METTL27, MFAP5, MGLL, MGP, MGST1, MGST2, MIA, MITF, MKS1, MLF1, MLLT3, MLPH, MLYCD, MMP16, MMP7, MMUT, MNMIP1, MOGAT2, MOGAT3, MOSPD1, MOSPD2, MOXD1, MPIG6B, MPZ, MSANTD2, MST1, MT4, MTARC2, MTHFR, MTUS1, MUC15, MUCL1, MUSTN1, MYB, MYCN, MYH11, MYLK, MYOC, MYOM1, MZF1, NAA16, NAALADL2, NAMPT, NDRG4, NECAB3, NEDD4L, NEK6, NEK7, NEUROD2, NFAT5, NFATC1, NFE2L3, NFIA, NFIB, NFIX, NFYA, NGEF, NGFR, NIBAN1, NKAPL, NKIRAS1, NME4, NOD2, NOS1AP, NOSTRIN, NOVA1, NPAT, NPDC1, NPNT, NPR3, NPTXR, NPY5R, NR1D1, NR3C1, NRGN, NTRK3, NUDT12, NUDT6, NUP210, NUPR1, NUPR2, NXPE3, OCLN, ODAD4, ORMDL3, OSBPL1A, OSR1, OSR2, OTOR, OTX1, PADI3, PAK3, PALM, PAQR3, PARD3B, PATZ1, PCBD1, PCCA, PCCB, PCDH18, PCNT, PCNX4, PCOLCE2, PCSK4, PDCD7, PDE1A, PDE4A, PDE6D, PDK2, PDK3, PDK4, PDLIM2, PDLIM3, PDLIM4, PDZD2, PDZK1, PDZRN3, PEG3, PENK, PER1, PEX16, PEX3, PGAP4, PGM5, PHF1, PHGR1, PHLDB1, PHYHD1, PHYHIP, PI16, PIERCE2, PIGR, PIGZ, PIK3C2G, PIK3IP1, PIK3R1, PIKFYVE, PKIB, PKN1, PLA2G2F, PLA2G4B, PLA2G6, PLA2G7, PLA2R1, PLAC9, PLBD1, PLCB4, PLCE1, PLCXD3, PLEKHF1, PLEKHH2, PLIN2, PLN, PLP1, PLPP4, PLPP6, PLSCR4, PLTP, PLXDC2, PMM1, PMP22, POGZ, POLR3GL, PON3, POPDC3, POR, POSTN, PPARG, PPARGC1A, PPFIBP2, PPP1R14A, PPP1R1B, PPP1R36, PPP1R9A, PRDM8, PRG4, PRKAB1, PRKAR1B, PRLR, PROCA1, PRODH, PRPF40B, PRPSAP1, PRR15L, PSAPL1, PSPH, PTCH1, PTCH2, PTDSS1, PTER, PTGDS, PTGIS, PTGR3, PTGS1, PTN, PTPRD, PTPRU, PXMP4, RAB15, RAB27A, RADIL, RAMP1, RASD1, RASEF, RASSF9, RBL2, RBM24, RBM38, RBP4, RBPMS2, RDH16, REEP5, RETREG1, REV3L, RHBDD2, RHPN2, RIC3, RILP, RMDN3, RNASE4, RNF150, RNF157, RNF169, RNF34, RNF43, RNPC3, ROBO2, ROGDI, RORA, RORC, RPS6KA5, RRAD, RRAGB, RRAGD, RSPO1, RTKN, RTL5, RUSC2, RXRA, RXRG, RYR2, S100A13, S100A3, S1PR1, SACK1D, SARDH, SATB1, SCARB1, SCGB2A2, SCN4B, SCRN3, SCUBE2, SDR39U1, SEC14L4, SEC14L6, SECISBP2L, SELENOP, SENP7, SEPTIN6, SERPINB10, SERPINE2, SERPING1, SESN1, SETBP1, SETMAR, SFMBT1, SFMBT2, SFRP5, SGK2, SGPL1, SGPP1, SH3BGR, SHISA2, SHPK, SHROOM1, SIRT3, SLC10A5, SLC15A1, SLC16A11, SLC16A7, SLC19A3, SLC1A3, SLC22A17, SLC22A31, SLC22A5, SLC25A20, SLC25A22, SLC25A23, SLC25A33, SLC25A34, SLC26A7, SLC27A4, SLC29A1, SLC30A3, SLC34A2, SLC35D3, SLC35F3, SLC39A2, SLC40A1, SLC43A1, SLC45A4, SLC46A1, SLC60A1, SLC6A1, SLC6A15, SLC6A20, SLC6A4, SLC7A8, SLC9A2, SLCO2B1, SLCO3A1, SLF1, SMARCD1, SMARCD2, SMARCD3, SMIM5, SMPD1, SNAPC4, SOAT1, SOD3, SORBS2, SORBS3, SORL1, SOX5, SP140L, SPATA7, SPEF2, SPOCK2, SPP1, SPR, SPRY1, SPRY2, SPTBN1, SRCIN1, SRD5A3, SREBF1, SRM, SSPN, ST3GAL5, ST3GAL6, ST7L, ST8SIA1, STARD5, STS, SULT1C4, SULT4A1, SUN2, SYBU, SYNE1, SYNE2, SYNM, SYT1, TACC1, TANC1, TARS3, TATDN1, TBC1D15, TBC1D32, TBXA2R, TCAF1, TCAIM, TCF12, TCF7L2, TCHHL1, TCTA, TCTN2, TDO2, TELO2, TENM4, TESK2, TET1, TEX264, TFAP2B, TGFBR3, THEM5, THNSL2, THRA, THRSP, TIMP3, TIPE1, TJAP1, TLCD1, TLE2, TLN2, TLR5, TMBIM6, TMCC3, TMEM107, TMEM109, TMEM200B, TMEM220, TMEM260, TMEM268, TMEM43, TMOD2, TMT1A, TNS1, TPD52L1, TPP2, TPPP, TRIM2, TRIM36, TRIM65, TSACC, TSC22D3, TSGA10, TSKU, TTC28, TTC39B, TTC7A, TTLL10, TUBA8, TXNIP, UBXN7, UGT1A1, UHMK1, UNC93B1, URAD, URGCP, USP2, USP28, UST, UTRN, VEGFD, VIPR1, VIPR2, VPS13B, VPS13D, VRK3, VTCN1, WASF3, WDR59, WDR81, WFDC2, WIF1, XPC, ZBTB16, ZBTB4, ZC3H6, ZDHHC1, ZDHHC9, ZEB2, ZFP36L2, ZFP62, ZFYVE27, ZKSCAN8, ZMIZ2, ZMYM4, ZNF140, ZNF148, ZNF175, ZNF22, ZNF263, ZNF318, ZNF362, ZNF395, ZNF438, ZNF548, ZNF575, ZNF608, ZNF609, ZNF624, ZNF652, ZNF667, ZNF689, ZNF784, ZNF8, ZNF853
Column: 41598_2022_17111_MOESM1_ESM.xlsx-DOWN_M3-symbol
Caption: that good quality libraries with an average size of 7.7 million reads (S2 = **1**)  Supplementary Information 1

Paper: PMC9388621 (part 2 of 5)
